Paper: PMC11965135
Gene lists read by software from the paper's tables and supplementary files (Rummagene). Names were converted to human gene symbols, whatever the organism studied; row order is not kept.

Column: Table3.xlsx-candidate_genes-Candidate_genes
Genes (56): ACSBG1, ADAMTS8, ADGRD1, ADORA1, AGMO, AIG1, ALDH3A1, AOX1, ASNS, CD33, CDA, CLU, DPYD, ETNPPL, F3, FAM180A, FAM216B, FAM222A, FBLN2, GAS2L3, GLP1R, GLTPD2, HDX, HOGA1, IGFBP6, IGLON5, KCNE3, LILRA5, LRP8, MAGEE1, MAN2B2, MAPK10, MTBP, NRG1, NUDT10, P2RX4, PAM, PANX2, PLEK2, PTRH1, RASGRP1, RFX3, RIN1, SIGLEC10, SLC25A48, SMIM1, SPN, SPOCK2, SPSB1, STK32B, STXBP4, TBX5, TEKT4, TEX38, VAV3, VWA3B
